Paper: PMC3533745
Source: Rummagene, which extracts columns of genes from supplementary tables. Genes are given as human symbols even where the study used another organism, and not in the table's order.

Column: 1477-7827-10-84.nxml--Gene_in_enriched_category_Gene_symbol
Caption: in different categories of comparison and the lists of common genes in it. Table **2**  Enriched common genes showing differential changes under different categories of comparisonsaERBB3ERBB3, LAMC2STAT2NOS1APAP1B1SOCS5GOT2
Genes (6): ERBB3, STAT2, SOCS5, AP1B1, GOT2, NOS1AP

Column: 1477-7827-10-84.pdf-11-Unnamed_0
Genes (13): C1QTNF3, AP1B1, CALCOCO2, DNAH7, EVC2, CCNF, EAF1, ALAS1, CSRNP1, CCNT2, EFCAB6, ALDH1L2, DZANK1

Column: 1477-7827-10-84.pdf-11-Unnamed_2
Genes (16): ZNF257, TBCEL, RBMX, SOCS5, STAT2, TP53INP2, ZRANB2, ZNF135, ZNF343, RFX5, S1PR5, PPFIA1, GALNT17, ZNF274, ZNF551, PRR5
